Paper: PMC7517826 (part 11 of 13)
Gene lists read by software from the paper's tables and supplementary files (Rummagene). Names were converted to human gene symbols, whatever the organism studied; row order is not kept.

Column: 13045_2020_941_MOESM14_ESM.xlsx-P-extra1-Post-Unnamed_0; 13045_2020_941_MOESM14_ESM.xlsx-P-extra1-Post-gene
Caption: BMMCs. We used Microwell-seq on three healthy donors and established the analysis pipeline (Fig. S**1**)  Additional file 14: Table S1. Marker genes of individual t-SNE map
Genes (730): PSMB8, YWHAZ, UQCRB, YWHAB, TFRC, CITED2, RPL29, RPL7, HBA2, MT-ATP6, NCF4, HBB, ARPC5, PLBD1, GPSM3, SRSF2, ATP5MC2, PRDX2, SVIP, HSPA8, ANAPC16, POLR2L, COX7C, TMBIM1, GNAS, JCHAIN, EPB42, ARG1, PIM1, RPS24, HLA-DRB1, TXN, RPL36AL, HNRNPA1, ARPC3, SUB1, SPCS2, RPS21, SARAF, ASAH1, GCLM, MCEMP1, ARRB2, TKT, RACK1, TRMT112, RPL36A, RPL35, ARHGDIB, FCN1, CD59, SELL, RPL18, PDIA6, RPS15A, RPS27A, HSBP1, ZFP36L2, OST4, IER2, KCTD12, RPS12, CKLF, IRF2BP2, UBAC1, CD36, EIF3E, RBX1, TENT5A, CD79A, C1orf162, GSTP1, COTL1, CXCR4, GMFG, NDUFB8, FXYD5, GIMAP4, MCL1, RPL7A, ITGAE, AP2S1, CTSD, COX5A, CTSA, PGD, NPM1, MYL12B, LSM5, ATF4, FKBP2, EVI2B, ARF1, RPS3, ELOB, RPL19, LAIR1, PRSS57, TMEM14C, NDUFA1, RPL11, HLA-B, SERPINB1, CD8A, MT-ND4, RPL39, DERL3, ARPC2, FAU, SEC11C, COMMD6, HEMGN, SPN, ALDOA, CLEC11A, SRGN, TMPO, UBB, HSP90AB1, HLA-DRB5, VCAN, NDUFB11, RPS17, RPL13, TPI1, UBC, SERPINA1, MT-ND4L, PADI4, EDF1, CKAP4, NCOR2, FECH, HLA-F, TMEM258, BLOC1S1, MGST1, RPL10, MZB1, SLC4A1, NME1, TUBA1C, RPL5, RPL35A, S100A4, RPL22, LDHB, CYC1, HBA1, ATP5MG, FKBP1A, SLPI, PSMB6, UQCRH, PA2G4, SSR4, RPL15, PLAC8, NUSAP1, RNASEH2C, METAP2, RGCC, TMCC2, NACA, IL2RG, BSG, PSAP, RGS19, IGFBP7, TMEM123, CST7, RPA3, PRR13, GZMB, GYPB, RNASE2, GLRX, IL1R2, SRSF7, CLIC1, XBP1, HCK, MNDA, MACROH2A1, SELENBP1, ADISSP, RANBP1, SNX3, CLEC4E, LAMTOR4, NDUFB2, GSN, MGST3, CHIT1, SELENOK, COX6C, EEF1A1, RPL27, ACTN1, PPIA, CD163, EIF4A2, RPL14, FTL, KLRD1, RPL10A, CFP, MMP8, BASP1, VDAC3, BPI, HMGB2, HCST, RAC2, RPL21, RETN, DEFA3, MS4A6A, PEBP1, CALR, ATP5MC3, MCM7, ENO1, HMGN2, RABAC1, AQP1, CD82, LST1, GYPA, CANX, S100A9, LTF, S100P, MT-ND1, SPCS1, RPS18, NPC2, CD2, CALM3, ATP5PF, RPL41, ISG20, RPS25, EIF3K, FGR, CCND3, B2M, PGK1, RPS15, H2AZ2, SLC25A5, CPVL, RPS6, RGL4, GPI, RPL30, MRPL33, GRINA, MYL6, EIF1, SSR2, S100A6, RPS11, AZU1, TUBA1B, MT-CO2, SLC25A6, DNAJC9, ANXA11, S100A10, HLA-E, SNCA, COPE, JUNB, SLC25A37, FKBP11, ABRACL, TAGLN2, RPL28, POMP, DEFA4, PKM, RPS28, MYH9, RPL36, RPS23, CDA, CLTA, RPS26, RPLP1, IFITM3, NDUFA6, PRTN3, SDCBP, HSPA5, RPL23A, HEBP1, CD52, PSMB1, RPS19, FGFBP2, ARPC1B, ACTB, GRK2, SNRPF, ATP5PO, LSP1, RPL32, PTPRC, SRP14, HERPUD1, TSPO, TMEM14B, CEACAM8, RPS10, CTSG, RNF130, UBA52, ATP5F1A, CCL4, HMGN1, CTSB, RPS4Y1, NOP10, LYZ, CA2, MANF, RPS4X, CAPG, CFD, SLC25A39, RAB27A, SH3BGRL3, CCL5, CUTA, TUBB, NAMPT, CMTM6, PFN1, APLP2, HNRNPA2B1, RPL22L1, RBM3, BLVRB, EAF2, SRSF3, CFL1, RPL34, MMP9, QPCT, OAT, CST3, AHSP, COX4I1, MS4A3, CD24, PPP1CA, CAMP, MIMS2, SF3B5, CORO1A, FGL2, TRAPPC1, RPL26, PCLAF, CA1, MT-ND3, HBG2, RPLP2, DDIT4, RGS2, CHCHD2, SNRPE, MT-CO3, ATP5PB, FCGR3B, ARL4C, RPL9, SF3B6, GZMH, SEC62, LITAF, ITGB2, MYL4, MXD1, HMBS, GNAI2, ALAD, SNRPD2, DYNLL1, ORM1, ATP5F1B, GCA, H2AZ1, ELANE, FOS, CSTB, OSTC, NDUFB6, LXN, CSF3R, PRDX4, UCP2, ANK1, LCN2, PGLYRP1, ATP5ME, DUT, FCGRT, RPS27, AIF1, EIF3H, ITM2B, MPC2, MPO, LDHA, ATRAID, RPL31, EEF1B2, CAP1, RBM38, NAP1L1, PYGL, SH3BGRL, STOM, PSMD8, SERF2, RPL24, ALOX5AP, PCBP2, CD53, STMN1, DDX17, TYMS, PYURF, TPT1, TPM3, ATP5MF, CHI3L1, IFNGR1, CRISP3, IFITM1, ERGIC3, LSM3, GAPDH, PPIB, NDUFS5, ANAPC11, RNF181, RAC1, NDUFB9, ACTR3, RPL3, RHCE, GNLY, C5AR1, TIMP1, CD74, TUBB4B, HCLS1, NUCB2, SLIRP, NKG7, FBXO7, RHOG, EIF1AY, GSTK1, SLC2A1, S100A12, MT-CYB, CSTA, TCN1, RNASE3, BIN2, TOMM7, GFUS, TXNIP, CD37, RPN2, MFSD1, CALM2, OLFM4, COL17A1, CALM1, ERLEC1, ANP32B, ALOX5, RPL6, EMP3, CCT2, ARL6IP1, ATP6V0E1, ZFP36, LAPTM5, CPNE3, RPL8, SON, SAT1, IGLL5, HBD, RPL37A, TSC22D3, ACSL1, ITGAM, SSR3, TMSB4X, ANXA1, FPR1, AGTRAP, GPX4, EEF1D, MSN, RPS8, TMED9, SPCS3, TUBA4A, ROMO1, SULT1A1, PSMB9, TYMP, SLC75A1, RFLNB, PCNA, ORMDL1, RPS14, CREG1, PSME1, SNRPD1, MT2A, H3-3B, MGAM, RPL4, SNRPG, HMGA1, HSP90B1, HNRNPD, PSMA7, CYBA, LGALS1, COX5B, SDF2L1, KDELR2, RPS29, RPS3A, CAT, HINT1, GUK1, S100A11, TALDO1, RAN, NCOA4, BPGM, H1-0, HSPA1A, RPL27A, CD164, GPX1, SRSF5, XPO7, RPL12, PTGDS, NCF2, DUSP1, LTB, CBX3, COX8A, FKBP5, RPL38, EIF5A, CNBP, FCGR3A, HSP90AA1, DDOST, HIGD2A, VAMP8, GYG1, PLP2, DDX5, PRF1, SOD1, ANXA3, ZNF706, GYPC, HLA-DPB1, SKP1, COX7B, HNRNPK, ISCU, MT-CO1, CD177, RPL18A, FCER1G, H3-3A, CKS2, SCPEP1, SMIM1, RPS7, NDUFC1, YBX1, ANXA5, CYSTM1, HNRNPC, VSIR, PCBP1, IL32, HMGB1, HBM, COX7A2, SRI, TFDP1, ANXA2, P4HB, IL7R, ZYX, ATP5IF1, ATP8B4, OAZ1, STING1, CD99, UROS, PABPC1, ALAS2, MYDGF, LIMD2, CNN2, RPS16, RPL37, IFITM2, BTF3, SEC61G, CEACAM6, IDH2, HLA-A, VMP1, PRDX1, KLF1, ID2, LGALS3, TMSB10, RPS9, TBCA, MPEG1, TNFRSF17, CD63, SELENOS, EMB, FTH1, MIF, PTTG1, GLIPR1, CMTM2, RPS5, NCF1, RAD23A, PTGES3, MSRB1, TPP1, CTSS, SERP1, TYROBP, BTG1, EEF2, RTN3, GLUL, CAPZB, CLEC12A, LCP1, RHOA, UQCRQ, APMAP, GRN, PYCARD, CD38, MTDH, RHAG, SPTA1, RRM2, DBI, ACTG1, JTB, CYBB, RPS13, MT-ND2, ANP32A, SEC61B, ARLN, RPS2, CLC, LTA4H, TUBG1, SOD2, FKBP8, ITM2C, CD3E, RPLP0, RAB31, RPL23, VAT1, CD3D, MT-ND5, APEX1, HLA-DPA1, GZMA, EVL, PFDN5, PRDX5, BNIP3L, RPS20, S100A8, PLAAT4, HLA-DRA, AK2, RPL13A, RPSA, BRI3, CARD16, SLC25A3, CD14, MYL12A, SNRPB, PTMA, UROD, VIM, HP, TMEM59, ATP6V1G1, SMC4, HLA-C, EIF2S2, PRDX6

Column: 13045_2020_941_MOESM14_ESM.xlsx-P-extra2-Post-Unnamed_0; 13045_2020_941_MOESM14_ESM.xlsx-P-extra2-Post-gene
Caption: BMMCs. We used Microwell-seq on three healthy donors and established the analysis pipeline (Fig. S**1**)  Additional file 14: Table S1. Marker genes of individual t-SNE map
Genes (902): ELOB, RPS16, COPS3, SARAF, PRTN3, DUSP1, SLC25A39, CTSG, PTTG1, TMSB4X, RPL36A, BSG, PRSS57, MDH1, ATG3, POLR2L, OSTC, RPS29, NDUFAF8, HBM, RBM3, ZYX, RPS6, MS4A1, NCF4, CCT3, TFDP1, FKBP4, HNRNPC, TXNDC17, ETFB, RPL32, ROMO1, RPL26, ERLEC1, SPCS2, NOL7, SERF2, AZU1, CFL1, RPSA2, CD164, RPS10, DDX1, ARLN, UBB, ANXA3, FAM178B, YWHAB, FKBP1A, NCOR2, P4HB, CD59, DUT, RPS8, APLP2, LSM2, GLRX5, AKR1C3, CD36, GLO1, ANP32B, IGFBP7, PPA2, IGLL5, GZMM, MRPL52, STXBP2, ATP5IF1, CTSA, BTF3, PSMF1, NDUFS4, NDUFB11, RPS9, CD79B, MRPS21, GZMH, PDCD5, GADD45GIP1, VIM, CD79A, UQCRFS1, PDIA6, PSAP, UQCC2, TCP1, POLR2J, AK2, S100A6, RPL31, SNRPB, NDUFA6, XBP1, DLD, RABAC1, CCNB2, SUPT4H1, HBA1, HLA-B, MRPL55, NICOL1, SCCPDH, RPS27A, NDUFB8, TKT, UROD, TRMT112, CSNK2B, TNFSF13B, KARS1, RPS19, GSTO1, COX5A, RILPL2, UQCR11, LTB, TRA2B, EIF3I, BOLA3, MT-CO3, NPM1, CCNDBP1, HNRNPA1L3, NDUFS5, HAGH, MT-ATP6, PKM, CALR, EEF1B2, SEC62, PDHB, SOD1, IL2RG, FTL, DPY30, TUBB, MT-CO2, CIAO2A, COMMD6, RPL9, CYCS, PAICS, NUP37, CHCHD10, SUMO3, ISCU, BRI3, RGS19, HM13, RPL28, GPX1, TMED9, ST13, RPL4, LST1, RTRAF, TUFM, HLA-DPB1, RNF181, RPL38, FKBP2, VAMP8, SLC25A5, ID2, STMN1, RPS27, COX7B, MCM7, PLPP5, FECH, TUBA1B, PABPC1, ATP5ME, MRPS7, RPS4X, B2M, LPCAT3, PRDX3, PPIA, H2AZ2, ARL6IP5, RPL22, ACSL1, CALM2, EMC4, NUTF2, FOS, MT-ND4L, CAST, CALM1, MYL12A, NHP2, CLEC11A, CKLF, BST2, CA1, RBBP7, LSM3, RAD23A, CSF3R, ATP5MJ, CST3, PLEK, IMP4, OAZ1, COX6B1, CD63, PSMB1, UQCRB, DRAP1, GMFG, SPINT2, HIGD1A, KRTCAP2, S100A9, COX7A2, SKIC8, ARPC3, MYO1F, GNG5, SNRPE, FCGR3B, ATP5PO, BLVRB, BIN2, EIF3E, ITM2B, SF3B5, EEF1E1, CCL5, PRDX2, NDUFS8, LMNA, MRPL14, SLC39A3, VBP1, NCF2, RNH1, RPS20, SERPINA1, PCMT1, UQCRQ, RPN2, MRPL21, CISD2, ALOX5AP, TMEM59, TXN, SRP14, NDUFB3, ATP5F1D, EMP3, SUB1, RPL41, RNASEH2B, SLC25A3, SRSF2, GDI2, MESD, TNFRSF17, MT-ND2, SSR4, PRDX4, VDAC1, IER2, MSRB1, LCP1, SNRPG, ALDH1A1, KLF1, LAGE3, ITM2C, SMIM1, PPA1, LSM5, CNBP, CLIC1, CA2, RPS25, CORO1A, ALPL, HLA-DRB1, RPL37, AURKAIP1, TMEM14C, SYNGR2, TUBG1, CD44, NAMPT, SEC61B, NDUFA11, NDUFAF3, ATP6V1F, UBE2J1, CCT6A, SNRPD1, PFDN5, NDUFA2, NME1, EIF3H, MICOS10, RBX1, POLR2E, RPS24, FTH1, MANF, SNRPF, ATP5MK, IFITM3, CYC1, HMBS, ACTN4, ERGIC3, MT-ND4, UNG, GATA1, LXN, APRT, TPGS2, PSMB9, PRR13, SLC4A1, LSP1, REEP5, DERL3, OST4, ENY2, DDT, NACA, RAB27A, UBC, EVI2B, ELANE, PSMA4, ALAS2, ECH1, SRSF7, GAR1, LAMTOR1, TFRC, SSR2, HSPB1, RPL10A, LDHB, ACTB, SRSF3, NME4, UBE2T, ILF2, ORMDL1, RPL29, HEMGN, POLR2I, KDELR2, XRCC6, MYL12B, ZNF706, RAB5IF, GLUL, CHCHD2, C11orf58, STOML2, TRAM1, CD3D, RPL36, HLA-C, RPL27, UBL5, HMGN5, NDUFA1, PSMA7, GIMAP7, NUDC, HLA-DRA, PSMC3, NARF, CD37, C14orf119, FADS2, LGALS3, ARL4C, CKS1B, ATP5MC3, FBL, MYC, NDUFB4, LGALS1, HSP90AB1, MRPL13, COX5B, GLRX3, COX6A1, TOMM7, SELENOH, ATRAID, MZB1, RAB32, GGCT, CAP1, MRPS17, CAT, NOP58, NUCB2, SELENOS, RPL13A, FCGR3A, C1QBP, RPL19, HSPA1A, VDAC3, ATP5MF, CSTA, TSPO, SOD2, SELENOK, PCLAF, KLRD1, EVL, BUD31, RPS5, RPS17, VAT1, GRN, THOC7, GTF3C6, PTMA, GNAS, AQP9, SEC61G, SLC11A1, RPS7, NDUFC2, NFE2, CMTM2, S100P, TMEM14B, SFT2D1, PHB1, HSP90AA1, SERPINB1, ALDOA, ANP32A, MIMS2, RAN, CD74, PTPRC, S100A12, SNRPD3, DECR1, ETFA, RPL22L1, UROS, AP2M1, RNASE2, MPST, RTN3, HBD, ATF4, CUTA, RPS11, PSMA5, MGST3, EEF1D, EIF3K, RPSA, RPS21, RPL18A, RPL23A, TMEM141, IFITM2, KCNH2, HCK, CXCR1, PET100, MTDH, MRPL51, IDH2, IMPDH2, HSPA5, KRT10, CTSW, EIF3M, FCN1, SDCBP, RPL8, SDF2L1, PCBP1, ATP5MC2, CWC15, COMT, RPLP0, PSMD6, RNASEH2C, SNRPC, MYL4, SEC13, DNAJA1, RPL7A, HBG1, COPE, SLC75A1, HMGB2, CLTA, TUBB4B, SERBP1, RPS23, ATP5PF, MPC2, RPL23, CFD, PSMA3, PSMA2, NDUFS6, GYPA, DDX39A, ZDHHC19, AHSP, RPF2, GNAI2, EEF1A1, MINPP1, HNRNPA1, ZNHIT1, RHAG, DYNLL1, FKBP11, PCCB, DNAJC15, REXO2, YWHAE, CLU, MYDGF, LAIR1, IL32, MIF, ALG5, HBB, LYN, CTSC, EIF5B, PDAP1, MRPS18C, SIVA1, POMP, APOBEC3C, S100A10, LITAF, NDUFA13, HLA-A, CCT7, LSM4, LIMD2, RPL27A, LYZ, APMAP, SPCS1, GUK1, TIMM13, SRM, UCP2, ZWINT, UQCR10, COX6C, CST7, SLC25A6, MS4A3, PEBP1, RHCE, PRDX5, GZMA, RPLP1, MT-ND3, TXNL1, SLAMF7, DNAJC8, HLA-E, MGST1, FPR1, ANK1, SH3BGRL, CTSS, ANXA11, MT-ATP8, GNLY, GPX4, S100A11, TMA7, HLA-DQB1, PSMB7, FYB1, HNRNPA2B1, SPCS3, HERPUD1, YWHAQ, RPL30, NPC2, LMAN2, RGL4, NDUFAB1, RSL24D1, RNASE3, TUBA1C, EIF1B, SRP9, COX7A2L, HNRNPD, SLC29A1, PRDX1, RPL10, METTL5, LAMTOR5, CCT4, ERH, MRPS12, RPL6, MYL6, RPS26, IFITM1, HBA2, RNASET2, ANXA1, PTGES3, GPSM3, EIF1AX, G0S2, TBCA, CTSD, MRPS15, ANAPC11, EIF2S2, FUS, HMGN1, EPCAM, EIF5A, SYNGR1, EPB42, PPDPF, METAP2, HLA-DPA1, SEC11C, CCL4, PFN1, NOP10, BLVRA, TALDO1, PLAAT4, ZFP36L1, RPL26L1, RAC1, RPL15, RPL3, ITGB2, COX8A, JPT1, PILRA, SLPI, NOP16, TMSB10, CMC1, CRELD2, FXN, DARS1, SF3B6, CARD16, RPL34, CACYBP, PHB2, NAP1L1, CCT2, GCLM, RPL39, SON, RPL7, MRPS34, CSKMT, PSMB5, RPS15A, SLC2A3, HNRNPA3, RPS12, HINT1, GYPC, EIF3F, CSTB, ATP5PB, TMBIM6, MRPL3, DPP7, CYSTM1, PDIA3, ACTR2, RPL35A, RPL11, EIF4A3, NDUFB10, RHOG, DDX5, CTSB, TPRKB, CDK4, LSM7, CD27, CD99, MRPL24, BTG1, APEX1, MRPL20, SNX3, PLAC8, RANBP1, RPL35, SRGN, CD38, HSPA8, RAC2, MPO, RPL5, PA2G4, ECHS1, RPL14, ZFP36L2, ATP5MG, ARPC2, S100A8, S100A4, CHCHD7, BCL2A1, RPS18, CXCR2, SH3BGRL3, HMGN2, ARPC5, CD2, PPIB, TIMM10, UBAC1, PPIH, SSBP1, CX3CR1, DBI, TXNIP, TXN2, HSPD1, YBX1, SAT1, RBIS, GUSB, GZMB, CYBA, AIF1, PGK1, SELL, ATP5PD, PYCARD, HMGA1, SNRPD2, BCAP31, TMEM258, RPL21, ATP5MC1, ARF4, ENO1, RPL24, SKP1, MNDA, MACROH2A1, PYURF, NDUFB1, RTN4, NDUFA8, ARHGDIB, RGS2, LILRB3, COTL1, LAMTOR4, GYPB, SNU13, ZFP36, PSMA1, UBE2I, TIMM8B, HSP90B1, ADISSP, TAF9, NAA38, LDHA, NOP56, HAX1, NDUFB9, PCNA, GTF2A2, AGTRAP, RPL37A, CDK2AP2, CD53, GCA, HEBP1, NASP, PROK2, HGF, EBNA1BP2, LAPTM5, RACK1, TPI1, TYROBP, ANXA2, SERP1, SLIRP, HCST, SLC43A3, TXNDC15, GAPDH, RNF149, DAD1, FDPS, RPS2, AP2S1, ATP5F1A, HBG2, HDLBP, JUNB, CD52, TCEA1, EDF1, ARPC1B, PSMB2, HSPE1, PRF1, PARK7, VNN2, RPS13, PDHA1, RPL13, RPS3, CKS2, ISG20, MMP9, ESD, BASP1, CBX3, JCHAIN, NDUFB2, SRI, CCNB1, TRAF3IP3, GFI1B, TMED10, COXFA4, APOC1, PHPT1, RPL12, PGD, EMB, JTB, ATP5F1B, MCEMP1, PSMB6, RNPS1, H3-3A, SUMO2, MXD1, UQCRH, TYMS, OAT, ANAPC16, BID, MT-CO1, PRDX6, CNRIP1, RPA3, RPS3A, MRPL57, ATP5F1C, GPI, FGFBP2, CD82, NDUFB6, NDUFC1, SSR3, MT-ND1, H2AZ1, DTYMK, SLC25A37, FCER1G, TMBIM4, NUCLEOLIN, SLBP, DYNLRB1, CENPW, ARV1, FBXO7, ABRACL, ELOC, H3-3B, DNAJC9, TPT1, NKG7, GSTP1, RPLP2, CNN2, HMGB1

Column: 13045_2020_941_MOESM15_ESM.xlsx-Marker_genes_of_normal_BMMCs-Supplementary_Table_2-1_Marker_genes_of_normal_BMMCs_in_tsne_map; 13045_2020_941_MOESM15_ESM.xlsx-Marker_genes_of_normal_BMMCs-Unnamed_7
Caption: We used Microwell-seq on three healthy donors and established the analysis pipeline (Fig. S1A) [**2**]  Additional file 15: Table S2. Marker genes of normal BMMCs and neutrophils
Genes (246): GIMAP4, LYN, FGL2, CISD3, CD27, GZMA, CD68, H1-2, FAM168B, ZNF524, CD86, SLAMF7, GBP2, CLC, CCDC112, SLC24A4, CAPN2, ING2, ZNF791, MZB1, PILRA, FAM114A2, CST3, HLA-DPA1, IRF7, PIGQ, PPP3R1, ZNF268, IFITM3, LMBRD1, WDR45, OSBPL8, UBE2G1, LIPT1, MAN1A2, ARFGEF1, ARL4A, ZNF43, RASSF5, TSPAN2, AP1S1, CREB1, TNFRSF1B, ACTB, LY96, HBD, RETN, GIMAP7, CCDC82, FYN, CD4, CD74, GLIPR1, GZMB, MOB1B, CD3D, TIGAR, BEX2, EIF2B5, HBM, DAPP1, RBP7, FPR1, HLA-DMB, CA1, PCMTD2, SEC14L1, LYRM1, FCER1A, GLE1, B4GALT3, LPGAT1, CD52, VPS26C, PTMS, TRIM22, MS4A7, FTH1, REXO4, GYPA, MCUB, LTF, PDK1, VPREB3, TACSTD2, CD2, CPNE2, BRWD1, MECP2, ALPK1, HBA1, RNMT, CTSZ, S100A12, KLF5, DLST, MARCHF1, DEFB1, CTSH, MTA2, SOX4, RHOF, TLR2, ZNF33B, DCAF8, MMP9, PLAAT4, FCAR, VAMP3, SULT1A1, CD14, VPS36, ADAM17, MPEG1, C12orf75, NFIL3, TMEM39B, MT1X, AKAP13, DUSP1, PADI4, CHD2, TMEM176B, KCTD12, OGFRL1, CHIT1, CCL5, CSF2RB, TRAM2, RGS2, PFKFB3, IGLL5, ISG15, SELENOM, SLC37A3, SUSD3, CDC25B, SPINK2, APOBEC3G, HBA2, GIMAP1, SYNRG, IGLL1, TNFSF10, CCL4, RAP2B, EVI2A, AHNAK, APOL1, AOAH, TCN1, PHF14, IPCEF1, NCOR2, FCGR3A, CDCA5, TSPAN31, CR1L, SPTAN1, GLCCI1, JAML, S100A10, ORAI3, SLC31A2, RRAGD, TUBB2A, MX2, SIGLEC9, AHSP, BBX, MAPRE2, GNG2, METTL18, TTC38, GYPB, TYMP, CD300A, C3AR1, MMP8, LY86, VPS4A, LTB, SLC4A1, OAS2, PCNX4, NAAA, HLA-DPB1, HLA-DRB1, CREM, SRPK2, VPS33A, ANXA2, MAP3K3, STK17B, PTAFR, SPAG4, LRRK2, VCAN, PTPN12, IRF8, BIRC3, DIP2A, SNX12, CA2, PLEKHO1, GTPBP1, TNFRSF17, N4BP2L1, GPR183, LGALS2, LGALS1, PRDX2, MAGEF1, IFIT3, DCPH1, JCHAIN, WIZ, WDFY2, GGPS1, SPRING1, CD69, CLEC7A, HLA-DQB1, FCGR2A, GZMH, MDK, ABCA13, NEXN, TMEM156, CD79B, IGSF6, NLRC4, OAS1, LILRB4, GNLY, CSF1R, IL32, TPM4, SEC22B, BEX5, VASP, IFI27, CMTM3, AGPS, MILR1, STAT6

Column: 13045_2020_941_MOESM15_ESM.xlsx-Marker_genes_of_neutrophils-Supplementary_Table_2-2_Marker_genes_of_normal_neutrophils_in_tsne_map; 13045_2020_941_MOESM15_ESM.xlsx-Marker_genes_of_neutrophils-Unnamed_7
Caption: We used Microwell-seq on three healthy donors and established the analysis pipeline (Fig. S1A) [**2**]  Additional file 15: Table S2. Marker genes of normal BMMCs and neutrophils
Genes (250): FKBP2, RPL19, TYROBP, RPS2, CNIH4, PSMA7, RPL18A, ATP5F1A, RPL13A, CD24, SNRPD1, S100A12, ENO1, FKBP1A, VIM, NDUFB2, RACK1, MPO, RPL39, RPS19, SERPINB1, PSAP, RPS14, S100P, MYL12A, RPLP0, ACTG1, MT-ND1, GMFG, SLC25A6, SERF2, AZU1, BTF3, COX6C, SLIRP, CYBB, HINT1, RPS3A, CAT, ATP5MC3, RPS8, LYZ, SRGN, COX5A, NAP1L1, ARPC1B, SNRPD2, EIF1, ARPC5, PPIB, PABPC1, CDA, RPS20, PTMA, RPL31, HSPA5, HLA-C, RPL3, FAU, RPL18, SEC62, RPS28, S100A11, RPL10, RPL13, LDHB, CLEC11A, RPL23, HLA-B, RPL24, BPI, TSPO, NDUFS5, RPLP2, PLAC8, RPL32, PLBD1, ELANE, CALM1, LCP1, NDUFC2, SEC61B, CAP1, EEF1B2, RPL15, RPS24, RPL30, BLOC1S1, RPL23A, RPS7, RPS18, PKM, PGLYRP1, UQCRH, RAN, SEC61G, RPL34, DEFA3, ARPC3, TKT, CALM2, S100A9, RETN, RPS27A, FCER1G, HNRNPA1, RPL8, NUCB2, GSTP1, RPL37, AHSP, RPL27A, CEACAM8, RPL7, DEFA4, TUBB, SH3BGRL3, TMEM258, COX6B1, CEACAM6, GRN, RPL9, CD63, RPS6, EMB, MNDA, CTSG, RPL35, RPS4X, VAMP8, ANXA1, HLA-E, MSRB1, CFL1, ATP5MC1, ARPC2, SSR4, EEF1A1, RNASEH2C, ATP5MC2, MGST1, PRSS57, EEF2, RPL14, LTF, SNRPE, RPL27, H3-3B, PDIA6, YWHAB, RPS27, PSMB7, RPL41, MYL6, RPLP1, MYL12B, RPL26, RPL4, OLFM4, PRTN3, MT-ND3, ACTB, RPL38, TCN1, ANXA3, TFF3, CLC, RPS13, GLRX, LSM7, RAB27A, RPL29, HSP90B1, RPS11, FCN1, PFN1, CALR, NDUFB9, UBA52, CD59, MMP9, C1orf162, DAZAP2, RPL22, RPL6, FTL, RPL5, CYSTM1, UBC, RAC2, MMP8, RPS17, RPL36A, HP, RPS9, RHOA, RPL11, ITGB2, RPS15A, RNASE2, RPL12, RPS21, RPL10A, ALOX5AP, LST1, LCN2, NACA, RPS29, OSTC, CAPG, RPS5, CST7, IFITM2, RPL28, CHCHD2, RPS25, RPS3, RNASE3, RPL7A, CAMP, RPS10, PPIA, S100A8, RPL21, TMSB4X, CRISP3, S100A6, RPL37A, RPL36, FOLR3, GCA, NPM1, H2AZ2, SLPI, RPS26, P4HB, ABRACL, GYPC, RPL35A, RPS15, PADI4, B2M, MS4A3, RPSA, RPS12, SVIP, APMAP, RPS23, RPS16, LTA4H

Column: 13045_2020_941_MOESM18_ESM.xlsx-P-extra1-Remission-Supplementary_Table_9-1_Marker_genes_of_P-extra_1_in_UMAP_pre_and_post_regimen; 13045_2020_941_MOESM18_ESM.xlsx-P-extra1-Remission-Unnamed_7
Caption: most cells in P-extra 1-post overlap with normal cells (Fig. 5a and Supplementary Table **9**)  Additional file 18: Table S9. Marker genes in UMAP pre and post regimen
Genes (1106): DNAJC8, CHCHD2, CLIC1, APOC1, RUVBL2, BLVRB, BTF3, LXN, SNRPA1, NDUFS5, LTB, NOP16, GZMH, COX7A2, RPS26, ATP8B4, POLR2L, GCLM, UBE2V2, HLA-DPA1, NDUFB4, ENY2, UQCRFS1, RPL18, CD24, MCEMP1, MGST3, BTG1, NDUFS4, DEFA4, TRMT112, SUMO3, CTSS, TYROBP, DTYMK, PYGL, CRISP3, RPS15A, RPS4X, FUS, HSP90AB1, SNRPD3, SRI, MRPL27, RPS27, BUB3, PRG3, POLR2E, SUMO2, NKG7, GLRX, ATP5MC1, TIMM8B, SPCS1, SSR1, ANAPC11, CAPG, SRP9, NFKBIA, EIF5, TOMM7, IFITM2, CD99, RPLP2, TMEM59, LYZ, CD63, SRSF2, EMB, CD82, MMP8, MICOS10, NONO, S100A10, SELL, FBXO7, RBIS, RBMX, MRPS18B, TPGS2, RPL32, GNAS, NDUFA2, PSMD8, S100A4, AREG, IGLL5, PSMB9, NPC2, RPL34, RPL22, PHB2, MT-ND1, RPL29, HSPA9, B2M, HBM, HBB, RPS6, IGFBP7, UROS, GLRX5, COMMD6, NUDT1, ECHS1, CCNI, ACTN1, PCBP1, TYMS, PSMB1, PRDX3, LAPTM5, PPIB, ARL6IP1, ECH1, LIMD2, SDHB, HNRNPF, HNRNPA0, PRG2, RPL26L1, NASP, CYSTM1, TPSB2, TUBA1B, CALR, SLC2A1, ESD, LAIR1, CACYBP, VRK1, RANBP1, HNRNPH3, RPS28, HIGD1A, ITGB2, GIMAP7, YWHAQ, TOP2A, MT-CO1, PFDN4, GFI1B, HLA-DRA, MRPS15, TK1, DDX1, ANP32B, VDAC3, MSRB1, PRDX1, RNF5, EIF4A3, ATP5PF, RPS27L, HMGB2, SMIM1, SERP1, CITED2, SEC13, DYNLL1, PSMB6, SEC11A, LRRC59, SOD1, PADI4, XRCC6, ANXA1, FKBP1A, OSTC, PTGDS, ARPC5, PRSS57, PSMA7, TMEM258, UQCRQ, GNG5, HAX1, FKBP11, HMGB3, PGD, SSBP1, METAP2, JUNB, GPSM3, PSMA1, ADISSP, SNRPC, POLR2J, CDKN3, RNASEH2B, COX6A1, ACTB, CAP1, CCNB1, ETFA, SEC61B, RWDD1, ATP5MJ, SEC11C, HNRNPC, CD177, ENO1, CDK1, GZMA, ZFP36L2, UQCR10, CKS1B, CEACAM8, RTN3, PLAAT4, GIMAP4, ARG1, NDUFB3, RPS19, YWHAH, BST2, FCGR3B, NAA38, TXNL1, NUSAP1, GLRX3, LSM4, GPI, ETFB, PTTG1, SDHD, NHP2, DNAJA4, CALM3, TFDP1, MRPL52, H3-3B, CNIH4, NDUFC1, UBE2J1, NUP37, SRSF5, PCBP2, DNAJC19, ACP1, ERP29, MMADHC, GSN, TRA2B, NUDC, RPL10, NDUFB5, FTL, NCF2, ADSL, BIRC5, SNRPE, HNRNPR, S100P, BCCIP, GINS2, CREG1, COPS5, OAT, PARK7, NDUFB10, EIF3G, ELOC, ATP5F1C, IFITM3, BLOC1S1, DBI, COPE, FRG1, MRPS7, SUMO1, SMC4, COX5A, CXCR4, POLR2I, RPS10, RPL23A, UQCC2, MRPL14, PSMD4, PGLYRP1, FADS2, NDUFA6, NDUFA5, REXO2, MRPL11, PEBP1, DDX18, GSTK1, ACTR3, ATF4, PSMB8, CCT7, S100A11, DUT, RPL37A, PFDN2, COPS6, SERPINA1, TCP1, EVL, ARL4C, FEN1, ATP5MG, PRR13, COX8A, KLF1, SPN, LTAP1, COX6C, DPY30, RPLP0, LSM5, THOC7, DDX17, ANAPC16, PAICS, MPC2, HMGN2, ADRM1, SLC25A3, COX7C, GPX4, HNRNPA2B1, HLA-A, IRF2BP2, MRPL18, PSMG1, GSTO1, PRTN3, DNAJB11, AK6, RNASE3, RACK1, HBG2, RBX1, ALAS1, HNRNPU, FOS, TCN1, SELENOS, HNRNPA1, LSP1, AIF1, RPS11, HMBS, RPL14, ANK1, C1orf162, PAIP2, NUCB2, MRPL2, ATRAID, EIF5B, RTRAF, FPR1, IL7R, HMGN1, RETN, MPO, TXN2, KLRD1, PTGES3, HNRNPH1, H2AZ1, APRT, RPS29, PCLAF, RPS16, CAMP, LGALS1, HLA-C, ATP5ME, RPL31, MRPL51, MAD2L1, DPM2, EEF1B2, JPT1, PSME2, IER2, CD74, EIF3I, ANXA3, HSPE1, NCOR2, RPS15, NSUN5, RPS21, RABAC1, NDUFB7, DYNC1I2, RPL26, TIMM23, NDUFAF3, COX7B, CDC20, KDELR2, GYG1, EEF1A1, EWSR1, ILF2, MT-ND5, GNLY, CEACAM6, BANF1, FKBP3, GTF2A2, VIM, PSMA4, FKBP4, EIF1AY, SIVA1, FOSB, UBE2D3, COX4I1, MAGOH, PPIA, SUPT4H1, ITM2C, CBX3, DAZAP2, UQCRC2, HLA-DRB5, HP1BP3, RPS25, LSM6, APEH, DLD, MYL6, CYC1, SH3BGRL3, MZB1, ATP5PO, HSPB1, IL1R2, MCM4, STRAP, PPDPF, RNASEH2C, PSMD12, PCCB, RPL13A, PLAC8, ISG15, HSPA8, RPL23, AURKAIP1, ZNRD2, CD37, SAP18, CYBB, RPL24, TOMM22, MRPL1, NAP1L1, CCND3, ARLN, TMPO, S100A12, CPVL, ARF4, SNRPG, E2F4, CDA, RPL21, COPS3, CST3, EBNA1BP2, GZMB, DERL3, COX5B, ALAS2, MYL12A, CALM1, SLC25A39, RPS9, HBD, CCL4, RPF2, MRPL42, TKT, TESC, MYL12B, MKKS, RPL7A, RPL19, GMFG, SNRPB2, SLC38A5, HINT2, TMEM14C, GYPC, SELENOK, DNAJC9, JCHAIN, PSMG2, MT-ND2, RPS7, NDUFA9, SNRPF, TRAM1, DDT, BLVRA, MIMS2, RPL22L1, FKBP5, PA2G4, SF3B6, TUBG1, HP, RPL5, LARP7, PSMC3, NDUFA12, PSMD6, CA1, SELENOH, COXFA4, PSMC5, BNIP3L, TPP1, FAM178B, BSG, MS4A6A, TPT1, SON, EIF2S2, RPL15, PSMC4, MSN, SLC25A5, RPL39, HEBP1, C1D, DARS1, PGK1, TENT5A, RBBP7, POMP, FCER1G, ATP5MF, DSTN, UBE2L6, SRSF3, PKM, RPL9, KARS1, CCT8, RGL4, CTSC, NDUFB9, DNAJC15, PABPC1, CSTA, NACA, EIF2S1, ST13, FOLR3, CCNB2, PSMA5, MRPL3, IMPDH2, PDHA1, HSP90AA1, MTDH, COX6B1, PET100, APEX1, CYCS, PPA2, MAP3K13, MRPL22, RPL28, MRPS18C, PSMB7, UBAC1, HAT1, TAGLN2, HSPD1, ATP5F1D, BPI, SRSF1, PHB1, NAA50, TUBB, SPCS3, ERH, RPL11, POLE3, EIF4EBP1, LDHA, CCL5, MRPL55, CTSB, UCP2, NDUFA10, UROD, MYL4, EEF1D, RNPS1, ASF1A, EXOSC8, CAST, CD36, CD59, EIF3M, UQCR11, CD53, DAD1, RPL35A, ALDOA, FECH, SSR2, TMEM50A, PLBD1, SRSF11, TCEA1, UBE2T, PYCARD, CHCHD1, TMSB10, SARAF, CCT2, HLA-DPB1, SYNGR1, CORO1A, CA2, RPL6, PCMT1, HLA-B, EMC4, DRAP1, CNN2, PRDX6, LCP1, SLC25A37, MRPS16, TIMM10, MICOS13, RAB31, ARPC2, MCM7, SPCS2, PNRC1, HNRNPM, LTF, RPL30, HSP90B1, EIF3D, RGS19, TMEM14B, CAT, MIF, COX17, TUBB4B, GRN, NUTF2, CCT5, RPSA2, RPS5, BRI3, RAD23A, GUK1, NDUFS3, PPP1CA, CNRIP1, ELANE, XBP1, PCNA, ID2, HBA1, RSL1D1, ANXA2, SLC25A6, PSMA3, MRPL33, ITGAM, HTRA2, COX7A2L, PRPF40A, SKP1, APMAP, LMAN2, AP2S1, RPL7, MNDA, RPS17, TNFRSF17, SNU13, MED4, ORM1, HEMGN, PSMB2, OAZ1, CYBA, PSMB3, ATP1B3, MTCH2, CTSD, MINPP1, PSMC2, RPN2, OLFM4, MPP1, DDX39A, RSL24D1, CAPZB, CALM2, IL32, EEF2, TPRKB, RPL38, CHI3L1, SNRPD2, UBE2N, MRPL57, PLPP5, FCN1, EIF4E2, DDX21, SLBP, APOBEC3C, IK, MRPL21, SDF2L1, ABRACL, ARPC1B, RBM8A, CTSA, HBA2, MT-ND4, RPL36A, TMBIM6, S100A6, PDAP1, HMGA1, RFESD, CIAO2A, COL17A1, GHITM, IFI27, ARRB2, LCN2, FCGR3A, MRPL13, SNRPD1, RPL36AL, ODC1, NOP56, RPS14, VDAC2, MT-ATP6, RAN, IFI6, C11orf58, BUD31, AHSP, RPS12, SEC61G, ATP5F1A, PDIA6, ROMO1, NDUFS6, ATP5PB, MT-ND4L, CFL1, EIF3H, EIF1, MT-CO3, C19orf53, UBE2I, PNISR, SF3B5, KPNA2, TMA7, MS4A3, TUFM, COMMD3, ATP5MK, COMMD4, SSB, ATP5IF1, TXN, MRPS9, GADD45GIP1, CIAO2B, NARF, PSAP, FTH1, NDUFA11, EIF5A, GCA, RPL13, UBA52, MRPL20, PRDX2, TSPO, CLC, RNASE2, SRP14, POLR2K, PDCD5, HIKESHI, COPS9, SLC4A1, CST7, MPST, SAT1, LTA4H, CTSG, LGALS3, PSMA2, PSMB5, HLA-F, SSR3, LST1, TALDO1, HLA-DRB1, MRPL34, RPL3, RPL35, NME4, MORF4L1, LUC7L3, RPL27, RPS20, SRSF10, CIRBP, YWHAE, DUSP1, RPA3, MT-ND3, RAC2, P4HB, CYB5A, HAUS1, GSTM3, SERF2, CD3E, CCT4, H2AZ2, HSD17B10, DGUOK, LMNA, DECR1, SRSF7, ATG3, HCST, LITAF, CSNK2B, GNAI2, NME1, TSC22D3, CCDC34, NUCLEOLIN, NDUFAF8, EAF2, ARPC3, PTMA, NDUFB6, NDUFS8, CWC15, RPS4Y1, CLEC11A, RPL41, PRDX4, PSMD14, RPLP1, RPS27A, ITM2B, HSBP1, BRIX1, MRPS34, CCT6A, HPRT1, NCF4, HAGH, ATP6V0E1, DNAJA1, ECI2, AKR1C3, ELOVL1, PRF1, RHCE, SERBP1, EEF1E1, TSC22D1, SERPINB1, TMED9, NOP10, UQCRC1, UBC, LSM7, PARVB, ARHGDIB, MORF4L2, IFITM1, UQCRH, FXYD5, MRPS21, RBM17, ACTR2, HCLS1, SLPI, WDR83OS, CENPU, LMO4, TPI1, MYH9, EIF3K, AK2, MMP9, SLIRP, PRELID1, SLC29A1, FIS1, FDPS, CKS2, HERPUD1, UBB, NDUFA3, RNF181, SELENBP1, OST4, METTL5, CSDE1, IDH2, NDUFA1, RPS13, GFUS, MANF, RPL27A, EIF2AK1, PFDN5, TXNIP, BOLA3, VAMP8, GLUL, TUBA4A, PLP2, ATP5PD, CENPW, VDAC1, GAR1, EMP3, MGST1, STMN1, TIMM17A, EIF3E, RPSA, CANX, CARD16, CD52, NDUFA8, ALAD, AZU1, ATP5MC2, MAGOHB, CPNE3, FKBP2, ATP5MC3, DDX5, PSMC6, AP2M1, ATP5F1B, EVI2B, RPL4, RGCC, GYPB, RHOA, ANP32A, SCP2, RFLNB, GYPA, CENPM, YWHAB, MDH2, DHFR, KCNH2, SUB1, STOM, SNX3, NDUFB8, SEC62, S100A8, EID1, HSPA5, TIMM13, CISD2, COTL1, PSME1, CCT3, ELOB, LSM3, ALDH1A1, PRDX5, TMEM123, PPA1, RPL18A, ISG20, ALOX5AP, CD3D, CFD, UBL5, RBM3, TMED10, MRPS33, SLC39A3, NDUFC2, YBX1, FGFBP2, CD38, GTF3A, BASP1, ZNF706, DDIT4, UQCRB, PSMD7, FGR, RPL36, HNRNPK, TRAPPC1, RPL12, DNPH1, CD2, PFN1, RAB27A, SSR4, GPX1, LSM2, IFT25, VBP1, HINT1, RFC4, TAF9, DEFA3, GSTP1, SNCA, C1QBP, RPS2, HK1, YWHAZ, FYB1, VPS29, IL2RG, NDUFAB1, MYDGF, RPS23, HMGB1, SNRPB, NDUFB11, RPS24, RPS8, MT-CO2, RRM2, EPB42, ANXA11, H1-0, TUBA1C, CDK4, HLA-E, CSF3R, TFRC, ACTG1, KGD4, FBL, HNRNPA3, MRPL37, TMSB4X, HNRNPD, RPL37, RPL8, PTBP1, STOML2, NOL7, MT2A, S100A9, LAGE3, RPS3, UBE2C, RHAG, RPS18, NDUFB2, NPM1, PSMF1, EPX, PAPOLA, SKIC8, SELENOP, CLU, GMNN, MDH1, MT-CYB, GATA1, MRPL12, RPL10A, PSMD9, NDFIP1, GTF3C6, RPS3A, FAU, LDHB, DEK, NOP58, SRGN
